Source: Rummagene, which extracts columns of genes from supplementary tables. Genes are given as human symbols even where the study used another organism, and not in the table's order.

Genes (6): C6, C2, C7, C3, C4A, C5
Column: main.nxml--Level
Caption: criteria, the data for 38 patients admitted within 3 days post-injury (dpi) were evaluated (**Table 1**)  Clinical and epidemiological data for all patientsC4C5C6C3C2C7

Paper: PMC6444130
